Paper: PMC9597305
Source: Rummagene, which extracts columns of genes from supplementary tables. Genes are given as human symbols even where the study used another organism, and not in the table's order.

Column: Table4.xlsx-Table_S4-Unnamed_1; Table5.xlsx-Table_S5-Table_S5_Expression_of_target_genes_that_circRNAs_act_on_through_miRNAs
Caption: Click here for additional data file
Genes (70): ADAM17, BCL2, BMI1, BMPR2, CASP3, CCN2, CCND1, CDH2, CDKN1A, CLU, CREB1, CXCR4, DKK1, DNMT1, E2F1, E2F3, EGFR, EGR2, EPAS1, ERBB2, ESR1, FOXO1, GSK3B, HIF1A, IGF1R, IRS2, ITGB8, JAG1, KLF4, KRAS, KREMEN1, LAMC2, MCM2, MDM2, MMP14, MYC, NANOG, NRP1, PHLPP1, PHLPP2, PODXL, PPP2R2A, PTEN, RAB27A, RAC1, RASA1, ROCK1, SET, SETD2, SMAD2, SMAD4, SOCS6, SOX2, SOX4, SOX9, SP1, SP7, SPRY1, STAT1, STAT3, STMN1, TCEAL1, TGFB2, TGFBR2, TIAM1, TIMP3, TP53, VEGFA, VLDLR, YES1

Column: Table3.xlsx-Table_S3-Table_S3_Expression_of_circRNAs_host_genes
Caption: Click here for additional data file
Genes (82): ABCC1, ACAP2, AGFG1, APLP2, ASS1, ASXL1, AURKA, BANP, CAMSAP1, CCDC66, CCT3, CDK6, CDYL, CDYL2, CEMIP, COG2, CSPP1, CTNNA1, DDX17, DDX42, DENND4C, DOCK1, DUSP16, EGFR, EPB41L2, FADS2, FARSA, FAT1, FBXW7, FCHSD2, FMN2, FNDC3B, FOXO3, GLG1, GLIS2, HIPK3, HMGCS1, HUWE1, IFT80, ITCH, ITGA5, ITGA7, LMNB1, LONP2, MAPK14, MAT2B, MBOAT2, MDM2, METTL3, MFN2, MTO1, MYH9, NFATC3, NOL10, NOX4, NSUN2, PABPN1, PIP5K1A, PLCE1, PPP1R12A, PRKDC, PSMC3, PTK2, RAPGEF5, RARS1, RASSF2, RHOBTB3, RNF121, SIRT1, SLC7A6, SMAD2, SMARCA5, STIL, TBL1XR1, TP53, TUBGCP3, UBAP2, UGGT2, USP3, VAPA, ZFR, ZNF609

Column: Table2.xlsx-Table_S2-Unnamed_8
Caption: Click here for additional data file
Genes (85): ABCC1, ACAP2, AGFG1, APLP2, ASS1, ASXL1, AURKA, BANP, CAMSAP1, CCDC66, CCT3, CDK6, CDYL, CDYL2, CEMIP, COG2, CSPP1, CTNNA1, DDX17, DDX42, DENND4C, DOCK1, DUSP16, EGFR, EPB41L2, FADS2, FARSA, FAT1, FBXW7, FCHSD2, FMN2, FNDC3B, FOXO3, GALNT16, GLG1, GLIS2, HIPK3, HMGCS1, HUWE1, IFT80, ITCH, ITGA5, ITGA7, KRT6C, LMNB1, LONP2, MAPK14, MAT2B, MBOAT2, MDM2, METTL3, MFN2, MTO1, MYH9, NFATC3, NOL10, NOX4, NSD2, NSUN2, PABPN1, PIP5K1A, PLCE1, PPP1R12A, PRKDC, PSMC3, PTK2, RAPGEF5, RARS1, RASSF2, RHOBTB3, RNF121, SIRT1, SLC7A6, SMAD2, SMARCA5, STIL, TBL1XR1, TP53, TUBGCP3, UBAP2, UGGT2, USP3, VAPA, ZFR, ZNF609

Column: Table2.xlsx-Table_S2-Unnamed_10
Caption: Click here for additional data file
Genes (90): ABCC5, AJUBA, AKT2, ARID4B, BMI1, CCND2, CD274, CDC25A, CDC25B, CDK6, COL1A1, CREB1, CREB5, CSE1L, CTBP2, CXCL5, CXCR5, CYP24A1, DDX5, DIAPH1, DNMT1, DNMT3A, E2F1, E2F3, ELK1, EZH2, FBXO22, FMNL2, FOXC1, FOXJ3, FOXK1, FOXM1, FOXO4, FOXP4, FRAS1, FZD4, GRIK3, GSTM5, HDGF, HMGA2, HOXC10, HOXD10, IGF1R, IL6, ITGB8, KANK1, KIF3A, KLF12, KLF14, KRAS, LARP1, LASP1, MELK, MMP14, MMP2, MMP9, MSI1, MYO6, NF1, NFIB, PCDH10, PCNA, PDCD4, PEAK1, PKM, PLAGL2, PRKCB, PTEN, PTMA, RAB1A, RIN1, ROCK1, ROCK2, RPN2, SGK1, SGPP1, SH2B1, SLC2A1, SOX9, SRSF1, TIMP3, TPT1, TRIM44, TROAP, TYRO3, UHRF1, VASH1, VEGFA, XIAP, ZEB1

Column: fgene-13-938672.nxml--Host_gene
Caption: circ_0001649, were expressed down-regulated in CRC patients, and another 23 exosomal circRNAs were up-regulated (**Table 2**)  Basic information on exosomal circRNAs as colorectal cancer biomarkers-PKM2GEF-H1/RhoATROAPFRAS1MSI1P21/P53HOXB7hTERTTIMP334860442PD-L1KLF12FOXM1CCND2
Genes (16): ABCC1, CCDC66, COG2, DDX42, EIF3K, EPB41L2, FCHSD2, FMN2, FNDC3B, IFT80, LMNB1, MBOAT2, PSMC3, RNF121, STIL, ZNF609

Column: fgene-13-938672.nxml--Target_gene
Genes (10): CCND2, CD274, FOXM1, FRAS1, HOXB7, KLF12, MSI1, PKM, TIMP3, TROAP

Column: Table6.xlsx-Table_S6-Unnamed_3
Caption: Click here for additional data file
Genes (15): ACAP2, CCDC66, CSPP1, CTNNA1, DDX42, FAT1, FBXW7, FCHSD2, FNDC3B, HIPK3, MYH9, SHPRH, VAPA, ZFR, ZNF609

Column: Table6.xlsx-Table_S6-Unnamed_6
Caption: Click here for additional data file
Genes (32): ABCC5, AKT2, CCND2, CDC25A, COL1A1, CREB1, CREB5, CSE1L, CXCL5, DIAPH1, ELK1, EZH2, FMNL2, FOXM1, FOXO4, FZD4, FZD7, HDGF, ITGB8, KLF12, LASP1, MELK, MSI1, MYO6, NFIB, PARP1, PCNA, SGK1, SH2B1, TIMP3, XIAP, ZEB1
